Paper: PMC8790893
Gene lists read by software from the paper's tables and supplementary files (Rummagene). Names were converted to human gene symbols, whatever the organism studied; row order is not kept.

Column: SC-013-D1SC05613A-s002.xlsx-Prediction_results-Gene_symbol; SC-013-D1SC05613A-s001.xlsx-Target_information-Gene_symbol
Genes (1838): AADAC AADAT AAK1 ABAT ABCB1 ABCB11 ABCC1 ABCC2 ABCC3 ABCC4 ABCC5 ABCC8 ABCC9 ABCG2 ABHD12 ABHD16A ABHD6 ABL1 ABL2 ACACA ACACB ACAT1 ACBD3 ACE ACE2 ACER2 ACHE ACKR3 ACLY ACP1 ACP3 ACR ACVR1 ACVR1B ACVR2A ACVR2B ACVRL1 ADA ADAM10 ADAM12 ADAM17 ADAM33 ADAM8 ADAM9 ADAMTS1 ADAMTS4 ADAMTS5 ADCY1 ADCY10 ADCYAP1R1 ADGRG3 ADH1A ADH1B ADH1C ADH7 ADK ADORA1 ADORA2A ADORA2B ADORA3 ADRA1A ADRA1B ADRA1D ADRA2A ADRA2B ADRA2C ADRB1 ADRB2 ADRB3 ADSS2 AGER AGL AGTR1 AGTR2 AHCY AHR AKR1A1 AKR1B1 AKR1B10 AKR1C1 AKR1C2 AKR1C3 AKR1C4 AKT1 AKT2 AKT3 ALB ALDH1A1 ALDH1A2 ALDH1B1 ALDH2 ALDH3A1 ALDH5A1 ALK ALOX12 ALOX15 ALOX15B ALOX5 ALOX5AP ALPG ALPI ALPL AMD1 AMY2A ANKK1 ANPEP AOAH AOC1 AOC3 AOX1 APAF1 APCS APEH APEX1 APLNR APOBEC3A APOBEC3F APOBEC3G APP AR ARAF ARG1 ARG2 ARRB1 ARSA ASAH1 ASIC3 ATAD2 ATAD2B ATAD5 ATG4B ATIC ATM ATP12A ATP1A1 ATP6AP1 ATR ATXN2 AURKA AURKAIP1 AURKB AURKC AVPR1A AVPR1B AVPR2 AXL BACE1 BACE2 BAD BARD1 BAZ2A BAZ2B BBOX1 BCAT1 BCAT2 BCHE BCL2 BCL2A1 BCL2L1 BCL2L10 BCL2L11 BCL2L2 BCL6 BDKRB1 BDKRB2 BIRC2 BIRC3 BIRC5 BIRC7 BLK BLM BMP1 BMP2K BMP4 BMPR1A BMPR1B BMPR2 BMX BPTF BRAF BRCA1 BRD1 BRD2 BRD3 BRD4 BRD7 BRD9 BRDT BRIP1 BRPF1 BRPF3 BRS3 BRSK1 BRSK2 BTK BTN3A1 BUB1 C1R C1S C3AR1 C5AR1 CA1 CA11 CA12 CA13 CA14 CA2 CA3 CA4 CA5A CA5B CA6 CA7 CA9 CACNA1B CACNA1C CACNA1D CACNA1F CACNA1G CACNA1H CACNA1I CACNA1S CACNA2D1 CACNG1 CALCA CALCRL CALM1 CAMK1 CAMK1D CAMK1G CAMK2A CAMK2B CAMK2D CAMK2G CAMK4 CAMKK1 CAMKK2 CAPN1 CAPN2 CARM1 CASK CASP1 CASP10 CASP2 CASP3 CASP4 CASP5 CASP6 CASP7 CASP8 CASP9 CASR CATSPER1 CATSPER2 CATSPER3 CATSPER4 CBFB CBR1 CBS CBX1 CCKAR CCKBR CCL2 CCNA2 CCNB1 CCNC CCND1 CCND3 CCNE1 CCNO CCNT1 CCR1 CCR10 CCR2 CCR3 CCR4 CCR5 CCR8 CCR9 CD274 CD38 CD63 CDA CDC25A CDC25B CDC25C CDC42 CDC42BPA CDC42BPB CDC42BPG CDC7 CDK1 CDK11A CDK11B CDK12 CDK13 CDK14 CDK15 CDK16 CDK17 CDK18 CDK19 CDK2 CDK3 CDK4 CDK5 CDK6 CDK7 CDK8 CDK9 CDKL1 CDKL2 CDKL3 CDKL5 CECR2 CELA1 CES1 CES2 CETP CFB CFD CFTR CGAS CHAT CHEK1 CHEK2 CHIA CHIT1 CHRM1 CHRM2 CHRM3 CHRM4 CHRM5 CHRNA1 CHRNA10 CHRNA2 CHRNA3 CHRNA4 CHRNA7 CHRNA9 CHRND CHRNE CHUK CILK1 CISD1 CIT CLCN1 CLEC4E CLK1 CLK2 CLK3 CLK4 CMA1 CMKLR1 CNR1 CNR2 COMT COQ8A COQ8B CPA1 CPA3 CPB1 CPB2 CPM CPN1 CPT1A CPT1B CPT2 CRBN CREBBP CRHBP CRHR1 CRY1 CSF1R CSK CSNK1A1 CSNK1A1L CSNK1D CSNK1E CSNK1G1 CSNK1G2 CSNK1G3 CSNK2A1 CSNK2A2 CTBP1 CTBP2 CTDSP1 CTH CTNNB1 CTRB1 CTRC CTSA CTSB CTSC CTSD CTSE CTSF CTSG CTSH CTSK CTSL CTSS CTSV CTSZ CXCL8 CXCR1 CXCR2 CXCR4 CYBB CYP11B1 CYP11B2 CYP17A1 CYP19A1 CYP1A1 CYP1A2 CYP1B1 CYP21A2 CYP24A1 CYP26A1 CYP26B1 CYP27A1 CYP27B1 CYP2A13 CYP2A6 CYP2B6 CYP2C18 CYP2C19 CYP2C8 CYP2C9 CYP2D6 CYP2E1 CYP2J2 CYP3A4 CYP3A43 CYP3A5 CYP4F2 CYP51A1 CYSLTR1 CYSLTR2 DAGLA DAGLB DAO DAPK1 DAPK2 DAPK3 DBH DCLK1 DCLK2 DCLK3 DCLRE1C DCPS DCTPP1 DDAH1 DDR1 DDR2 DEGS1 DGAT1 DHCR7 DHFR DHODH DLG4 DLK1 DMPK DNASE1 DNM1 DNMT1 DNMT3A DNMT3B DNPEP DOT1L DPP3 DPP4 DPP7 DPP8 DPP9 DPYD DRD1 DRD2 DRD3 DRD4 DRD5 DSTYK DUOX2 DUSP1 DUSP15 DUSP2 DUSP23 DUSP3 DUT DYRK1A DYRK1B DYRK2 DYRK3 DYRK4 EBP EBPL ECE1 ECE2 EDNRA EDNRB EED EEF2K EGFR EGLN1 EGLN2 EGLN3 EHMT1 EHMT2 EIF2AK1 EIF2AK2 EIF2AK3 EIF2AK4 EIF4A1 EIF4G1 ELANE ELAVL1 ELAVL3 ENGASE ENO1 ENO2 ENPEP ENPP1 ENPP2 ENTPD1 ENTPD2 EP300 EPAS1 EPHA1 EPHA2 EPHA3 EPHA4 EPHA5 EPHA6 EPHA7 EPHA8 EPHB1 EPHB2 EPHB3 EPHB4 EPHB6 EPHX1 EPHX2 ERAP1 ERAP2 ERBB2 ERBB3 ERBB4 ERCC5 ERG ERN1 ESR1 ESR2 ESRRA ESRRB ESRRG ETV6 EYA2 EZH1 EZH2 F10 F11 F12 F2 F2R F2RL1 F2RL3 F3 F7 F9 FAAH FAAH2 FABP1 FABP2 FABP3 FABP4 FABP5 FAP FASN FBP1 FCER2 FDFT1 FDPS FECH FEN1 FER FES FFAR1 FFAR2 FFAR4 FGB FGF2 FGFR1 FGFR2 FGFR3 FGFR4 FGR FKBP1A FKBP4 FKBP5 FLT1 FLT3 FLT4 FNTA FNTB FOLH1 FOLR1 FOLR2 FPGS FPR1 FPR2 FPR3 FRK FTO FUCA1 FUCA2 FURIN FUT6 FUT7 FYN G6PD GAA GABBR1 GABRA1 GABRA2 GABRA3 GABRA4 GABRA5 GABRA6 GABRB3 GABRR1 GABRR2 GABRR3 GAK GAL GALE GALK1 GALR1 GALR2 GALR3 GANAB GAPDH GART GBA1 GBA2 GC GCG GCGR GCK GDA GFER GGPS1 GHRL GHSR GIPR GLA GLI1 GLI2 GLO1 GLP1R GLRA1 GLRA2 GLRA3 GLRB GLS GLUL GMNN GNAS GNRHR GPBAR1 GPER1 GPR119 GPR12 GPR132 GPR139 GPR142 GPR17 GPR174 GPR18 GPR183 GPR3 GPR32 GPR34 GPR35 GPR39 GPR4 GPR52 GPR55 GPR63 GPR84 GPR88 GRB2 GRIA1 GRIA2 GRIA3 GRIA4 GRIK1 GRIK2 GRIK3 GRIK4 GRIK5 GRIN1 GRIN2A GRIN2B GRIN2C GRK1 GRK2 GRK3 GRK4 GRK5 GRK6 GRK7 GRM1 GRM2 GRM3 GRM4 GRM5 GRM6 GRM7 GRM8 GRPR GSK3A GSK3B GSR GSTA1 GSTK1 GSTM1 GSTP1 GZMB H1-0 H6PD HASPIN HBB HCAR2 HCAR3 HCK HCN1 HCN3 HCN4 HCRTR1 HCRTR2 HDAC1 HDAC10 HDAC11 HDAC2 HDAC3 HDAC4 HDAC5 HDAC6 HDAC7 HDAC8 HDAC9 HEXA HEXB HGFAC HIF1A HIF1AN HIPK1 HIPK2 HIPK3 HIPK4 HKDC1 HLCS HMGCR HMOX1 HNF4A HNMT HNRNPA1 HPD HPGD HPGDS HPN HPRT1 HRAS HRH1 HRH2 HRH3 HRH4 HSD11B1 HSD11B2 HSD17B1 HSD17B10 HSD17B2 HSD17B3 HSF1 HSP90AA1 HSP90AB1 HSP90B1 HSPA1A HSPA5 HSPA8 HSPB1 HTR1A HTR1B HTR1D HTR1E HTR1F HTR2A HTR2B HTR2C HTR3A HTR4 HTR5A HTR6 HTR7 HTT HUNK IARS1 ICAM1 IDE IDH1 IDO1 IDO2 IGF1R IKBKB IKBKE IKBKG IL10 IL1B IL2 IL6 ILK IMPDH1 IMPDH2 INMT INPP5A INPPL1 INSR INSRR IRAK1 IRAK3 IRAK4 ITGA4 ITGAL ITGAV ITK ITPKA ITPKB ITPKC ITPR1 ITPR3 JAK1 JAK2 JAK3 JUN KARS1 KAT2A KAT2B KCNA1 KCNA2 KCNA3 KCNA4 KCNA5 KCNA7 KCNB1 KCNB2 KCND3 KCNH2 KCNJ1 KCNJ11 KCNJ3 KCNJ5 KCNK10 KCNK2 KCNK3 KCNMA1 KCNN1 KCNN2 KCNN3 KCNN4 KCNQ1 KCNQ2 KCNQ3 KCNQ4 KCNQ5 KCNT1 KCNT2 KDM1A KDM2A KDM3A KDM3B KDM4A KDM4C KDM4D KDM4E KDM5A KDM5B KDM5C KDM5D KDM6A KDM6B KDM7A KDR KEAP1 KIF11 KISS1R KIT KLF5 KLK1 KLK14 KLK2 KLK3 KLK4 KLK5 KLK6 KLK7 KLKB1 KMO KMT2A KMT5A KMT5B KMT5C KRAS KYAT1 KYAT3 KYNU L3MBTL1 L3MBTL3 LANCL2 LAP3 LATS1 LATS2 LCK LDHA LDHB LGMN LIG1 LIMK1 LIMK2 LIPE LIPG LMNA LNPEP LOX LPAR1 LPAR2 LPAR3 LPAR4 LPAR5 LPL LRRK2 LSS LTA4H LTB4R LTB4R2 LTC4S LTK LYN LYPLA1 LYPLA2 MAK MALT1 MAN2A1 MAN2B1 MAOA MAOB MAP2 MAP2K1 MAP2K2 MAP2K3 MAP2K4 MAP2K5 MAP2K6 MAP2K7 MAP3K1 MAP3K10 MAP3K11 MAP3K12 MAP3K13 MAP3K14 MAP3K15 MAP3K19 MAP3K2 MAP3K20 MAP3K3 MAP3K4 MAP3K5 MAP3K6 MAP3K7 MAP3K8 MAP3K9 MAP4K1 MAP4K2 MAP4K3 MAP4K4 MAP4K5 MAPK1 MAPK10 MAPK11 MAPK12 MAPK13 MAPK14 MAPK15 MAPK3 MAPK4 MAPK6 MAPK7 MAPK8 MAPK9 MAPKAPK2 MAPKAPK3 MAPKAPK5 MAPT MARK1 MARK2 MARK3 MARK4 MAS1 MAST1 MAST3 MATK MB MBNL1 MBOAT4 MBTPS1 MC1R MC3R MC4R MC5R MCHR1 MCHR2 MCL1 MCOLN1 MCOLN3 MDM2 MDM4 MELK MEN1 MEP1B MERTK MET METAP1 METAP2 MGAM MGLL MGMT MIF MINK1 MITF MKNK1 MKNK2 MLKL MLN MLNR MLX MLYCD MME MMP1 MMP10 MMP11 MMP12 MMP13 MMP14 MMP15 MMP16 MMP17 MMP2 MMP25 MMP26 MMP3 MMP7 MMP8 MMP9 MPEG1 MPG MPHOSPH8 MPI MPL MPO MPST MRGPRX2 MST1R MT-CO2 MT-CYB MT-ND4 MTAP MTNR1A MTNR1B MTOR MTTP MUSK MVD MVK MYLK MYLK2 MYLK3 MYLK4 MYO3A MYO3B MYT1 NAAA NAALAD2 NAMPT NCOA1 NCOA3 NCOR1 NEK1 NEK11 NEK2 NEK3 NEK4 NEK5 NEK6 NEK7 NEK9 NEU2 NEU3 NEU4 NFE2L2 NFKB1 NFKBIA NIM1K NISCH NLK NLRP3 NMBR NMT1 NMUR2 NNMT NOD1 NOD2 NOS1 NOS2 NOS3 NOTCH1 NOTCH3 NOX1 NOX4 NOX5 NPBWR1 NPC1 NPC1L1 NPEPPS NPFFR1 NPFFR2 NPR1 NPSR1 NPY1R NPY2R NPY5R NQO1 NQO2 NR0B1 NR0B2 NR1D1 NR1D2 NR1H2 NR1H3 NR1H4 NR1I2 NR1I3 NR2C2 NR2E3 NR2F2 NR3C1 NR3C2 NR4A1 NR5A1 NRAS NRP1 NSD2 NTRK1 NTRK2 NTRK3 NTS NTSR1 NTSR2 NUAK1 NUAK2 NUCB1 NUDT1 ODC1 OGA OGFRL1 OGT OPRD1 OPRK1 OPRL1 OPRM1 ORAI1 ORAI2 OSBP2 OTC OXER1 OXSR1 OXTR P2RX1 P2RX2 P2RX3 P2RX4 P2RX7 P2RY1 P2RY11 P2RY12 P2RY14 P2RY2 P2RY4 P2RY6 P4HB PADI1 PADI2 PADI3 PADI4 PAH PAK1 PAK2 PAK3 PAK4 PAK5 PAK6 PAOX PARP1 PARP10 PARP12 PARP14 PARP15 PARP16 PARP2 PARP3 PARP4 PARP6 PASK PAX8 PBK PBRM1 PCK1 PCNA PCSK1 PCSK2 PCSK5 PCSK6 PCSK7 PDCD4 PDE10A PDE11A PDE1A PDE1B PDE1C PDE2A PDE3A PDE3B PDE4A PDE4B PDE4C PDE4D PDE5A PDE6A PDE6C PDE6D PDE7A PDE7B PDE8A PDE9A PDF PDGFRA PDGFRB PDK1 PDK2 PDK3 PDK4 PDPK1 PDYN PEPD PFKFB3 PGA5 PGC PGD PGF PGR PHF8 PHKG1 PHKG2 PHOSPHO1 PI4K2A PI4KB PIEZO1 PIK3C2A PIK3C2B PIK3C2G PIK3C3 PIK3CA PIK3CB PIK3CD PIK3CG PIK3R1 PIK3R2 PIKFYVE PIM1 PIM2 PIM3 PIN1 PIP4K2A PIP4K2B PIP4K2C PIP5K1A PIP5K1C PKD2 PKD2L1 PKLR PKM PKMYT1 PKN1 PKN2 PLA2G10 PLA2G1B PLA2G2A PLA2G2C PLA2G2D PLA2G2E PLA2G2F PLA2G4A PLA2G4B PLA2G4C PLA2G5 PLA2G6 PLA2G7 PLAA PLAT PLAU PLCG1 PLCG2 PLD1 PLD2 PLG PLIN1 PLIN5 PLK1 PLK2 PLK3 PLK4 PMM2 PNLIP PNMT PNP POLA1 POLB POLH POLI POLK PON1 PORCN PPARA PPARD PPARG PPIA PPM1B PPME1 PPOX PPP1CA PPP1CC PPP5C PRCP PREP PRKAA1 PRKAA2 PRKAB1 PRKACA PRKACB PRKACG PRKAR2B PRKCA PRKCB PRKCD PRKCE PRKCG PRKCH PRKCI PRKCQ PRKCZ PRKD1 PRKD2 PRKD3 PRKDC PRKG1 PRKG2 PRKX PRMT1 PRMT3 PRMT5 PRMT6 PRMT7 PRMT8 PRNP PROC PROKR1 PROKR2 PRP4K PRPF4 PRSS1 PRSS3 PRSS8 PRTN3 PRUNE1 PRXL2A PSEN1 PSEN2 PSIP1 PSMA6 PSMB1 PSMB10 PSMB2 PSMB5 PSMB7 PSMB8 PSMB9 PTAFR PTEN PTGDR PTGDR2 PTGER1 PTGER2 PTGER3 PTGER4 PTGES PTGES2 PTGFR PTGIR PTGS1 PTGS2 PTK2 PTK2B PTK6 PTPA PTPN1 PTPN11 PTPN12 PTPN13 PTPN2 PTPN22 PTPN3 PTPN6 PTPN7 PTPN9 PTPRA PTPRB PTPRC PTPRD PTPRF PTPRG PTPRM PTPRS PYGL PYGM QPCT QRFPR QTRT1 RAB27A RAB7A RAB9A RAC1 RACGAP1 RAD52 RAD54L RAF1 RAPGEF3 RAPGEF4 RARA RARB RARG RASGRP1 RASGRP3 RB1 RBBP9 RBP4 RCE1 RECQL RELA REN RET RGS12 RGS16 RGS19 RGS4 RGS7 RGS8 RHOA RIOK1 RIOK2 RIOK3 RIPK1 RIPK2 RIPK3 RIPK4 RNASEH1 RNPEP ROCK1 ROCK2 RORA RORB RORC ROS1 RPS6KA1 RPS6KA2 RPS6KA3 RPS6KA4 RPS6KA5 RPS6KA6 RPS6KB1 RPS6KB2 RRM1 RRM2 RXFP1 RXFP2 RXRA RXRB RXRG RYR2 S100A4 S100B S1PR1 S1PR2 S1PR3 S1PR4 S1PR5 SAE1 SAT1 SBK1 SBK3 SCARB1 SCD SCN10A SCN1A SCN2A SCN3A SCN4A SCN5A SCN7A SCN8A SCN9A SCNN1A SELP SENP1 SENP6 SENP7 SENP8 SERPINA6 SERPINE1 SETD7 SETDB1 SF3B3 SFRP1 SGK1 SGK2 SGK3 SGMS1 SGMS2 SGPL1 SHBG SHH SI SIGMAR1 SIK1 SIK2 SIK3 SIRT1 SIRT2 SIRT3 SIRT5 SIRT6 SLC10A1 SLC10A2 SLC11A2 SLC12A5 SLC14A1 SLC15A1 SLC15A2 SLC16A1 SLC16A3 SLC16A7 SLC18A1 SLC18A2 SLC18A3 SLC19A1 SLC1A1 SLC1A2 SLC1A3 SLC1A6 SLC1A7 SLC22A1 SLC22A11 SLC22A12 SLC22A2 SLC22A3 SLC22A6 SLC22A8 SLC27A1 SLC27A4 SLC28A1 SLC28A2 SLC28A3 SLC29A1 SLC29A4 SLC2A1 SLC37A4 SLC40A1 SLC46A1 SLC47A1 SLC47A2 SLC5A1 SLC5A11 SLC5A2 SLC5A4 SLC5A7 SLC6A1 SLC6A11 SLC6A12 SLC6A13 SLC6A15 SLC6A2 SLC6A3 SLC6A4 SLC6A5 SLC6A7 SLC6A9 SLC7A11 SLC8A3 SLC9A1 SLC9A2 SLCO1B1 SLCO1B3 SLCO2A1 SLCO2B1 SLCO4C1 SLK SMAD3 SMARCA2 SMARCA4 SMG1 SMO SMOX SMPD2 SMYD2 SNCA SNRK SOAT1 SOAT2 SORD SORT1 SPHK1 SPHK2 SPR SQLE SRC SRD5A1 SRD5A2 SREBF2 SRMS SRPK1 SRPK2 SRPK3 SST SSTR1 SSTR2 SSTR3 SSTR4 SSTR5 ST14 STAT1 STAT3 STAT5A STAT6 STING1 STK10 STK11 STK16 STK17A STK17B STK24 STK25 STK26 STK3 STK32A STK32B STK32C STK33 STK35 STK36 STK38 STK38L STK39 STK4 STS SUCNR1 SULT1A1 SULT2A1 SUMO1 SUMO2 SUV39H1 SYK TAAR1 TAB1 TACR1 TACR2 TACR3 TAF1 TAF1L TAOK1 TAOK2 TAOK3 TARDBP TAS2R31 TBK1 TBXA2R TBXAS1 TDO2 TDP1 TDP2 TEC TEK TERT TESK1 TESK2 TGFBR1 TGFBR2 TGM2 TH THPO THRA THRB TIE1 TK1 TK2 TLK1 TLK2 TLR2 TLR4 TLR7 TLR8 TLR9 TMEM97 TMIGD3 TMPRSS11D TMPRSS2 TMPRSS6 TNF TNFRSF4 TNIK TNK1 TNK2 TNKS TNKS2 TNNI3K TOP1 TOP2A TOP2B TP53 TPH1 TPH2 TPI1 TPO TPP2 TPPP TPSAB1 TPSG1 TRAP1 TRHR TRIM24 TRPA1 TRPC3 TRPC4 TRPC5 TRPC6 TRPC7 TRPM2 TRPM4 TRPM6 TRPM8 TRPV1 TRPV3 TRPV4 TSG101 TSHR TSPO TSSK1B TSSK2 TTK TTPA TTR TUBB TUBB1 TUBB3 TXK TXN TYK2 TYMP TYMS TYR TYRO3 UBE2I UBE2N UCHL1 UCHL3 UGCG UGT1A1 UGT1A4 UGT1A6 UGT2B10 UGT2B7 ULK1 ULK2 ULK3 UMPS UNC119 UNG UPP1 USP1 USP14 USP2 USP4 USP47 USP5 USP7 UTS2 UTS2R VAV1 VCAM1 VCP VDR VEGFA VKORC1 VKORC1L1 VNN1 VRK2 WDR5 WEE1 WEE2 WNK3 WNT3 WNT3A WRN XBP1 XDH XIAP XPNPEP1 XPNPEP2 XPO1 YES1 ZACN ZAP70
